Paper: PMC12807872
Gene lists read by software from the paper's tables and supplementary files (Rummagene). Names were converted to human gene symbols, whatever the organism studied; row order is not kept.

Column: 41588_2025_2417_MOESM4_ESM.xlsx-ST3-Unnamed_9
Genes (257): HAO1 PPTC7 STRN TBX20 CFHR2 CYP24A1 PPP1R3C DYSF CREB5 CMKLR1 MARK3 GPC6 LRP12 ISL1 ACTR2 UGT2B15 LRMDA TBX4 SCAF1 CDK8 DDAH1 ATP2B1 MYC SMAD9 PODXL HHEX C11orf58 STN1 WWTR1 UMPS ENPP3 FAM107B ZNF512B MFSD6 TNFSF12 CNTN2 STAG1 FAM110B PHACTR1 ANKS3 COLEC11 DST CFAP95 MTA1 LPL SPDYE17 ZEB2 COMP SGCG FADS1 TPPP FBN2 DGKB TCF20 TNS2 CEP120 CHD4 MUC4 PALMD SLC35F1 SHKBP1 ZFPM2 EIF5AL1 MYEOV RBM38 BET1L TMEM170A FAM171B ST3GAL6 ANLN MAD2L1 ASXL2 ZPR1 HAS1 FNDC3B NCOA7 SYN3 NFATC1 LEF1 SLC6A15 HEATR1 FAT4 HAUS6 NKX2-6 PDGFD FURIN JCAD TMEM44 MYOCD DAAM1 FN1 ADAMTS5 SPATA18 MYLK4 CTAGE1 PHEX LRRFIP2 PRKCA SEMA3C EBF1 ODF2L PROX2 PTK2 ADAMTS7 IL6 RNFT1 ANKH LYSMD4 DAP ANGPTL4 NF1 CDKN1A BCAT1 IL6R PLEC PLCE1 SOCS3 SMAD3 ZFPM1 MTMR11 PRKAR1B SREBF1 SORL1 RASSF6 STARD9 LMO4 SUFU ALDH1A2 NOL4L PDGFRB LPA PKN2 NKX2-5 ABCG8 MTA3 PCSK6 CDH2 ABL1 PLEKHM2 MFHAS1 SHROOM3 PSRC1 MTAP PRRX1 SLC66A3 RPS23 JMJD1C FTO NOTCH4 MECOM GLI3 PDE7B CEP83 NFATC4 AKAP13 TMED2 SLMAP FAM168A ISG20 COL4A2 ADTRP BRCA1 KLF2 TTC32 ZNF827 CHST3 ALPL HNF1A MRC2 ARHGEF26 GLIS1 PDE3A PHF2 FER TP53INP2 LDLR TRIM59 SMC2 FGF23 ERG ELMO1 DLC1 SDK2 RNF144A TMEM18 S1PR2 SLC25A26 ARID1B ZNF219 LYZL1 TRIOBP AFAP1 MAML3 SARM1 WARS2 OR8A1 RAP1GAP2 SMG6 SIPA1L1 NDP PRDM16 FARP1 SLC39A8 SPRY2 PRMT5 PDGFRA ARHGAP24 TNS1 POGLUT3 MAML2 POLR1F HMGA2 CDK6 TRIB1 CEP170 APOB VCAN CACNA1C MEGF9 GATA2 CCDC34 SCARB1 SORBS1 KCNJ2 CCDC188 RNF144B GCKR DLG5 ATG7 APCS EBF2 PIP5K1B MAF COBL CAPN2 RGS14 WASF2 RPS6KA3 HMGCR ABO TSEN15 RNF213 CDC27 PCSK9 LYPLAL1 JAG1 SIRAL2 HORMAD2 MAP3K7CL PALLD BAHCC1 CUBN ADRB1 NMBR NYAP2 NAV1 TMEM100

Column: 41588_2025_2417_MOESM4_ESM.xlsx-ST3-Unnamed_10
Genes (128): GPC6 TSEN15 KANSL1 GCKR MUC4 LRMDA FAM107B TRIM59 DLST MTAP MEGF9 RAP2A MTA1 ENPP1 PLN CLDN20 EBF1 SGCB UCKL1 TNS1 SMAD3 SEMA3C PLEC ADAMTS7 S1PR2 RBM38 COLEC11 CDK8 NAV1 MAP3K7CL METTL16 IL6 FES TK1 LTBP4 ACAN BUD13 BET1L PPP1R3C PLCE1 ZFPM1 FADS1 VCAN PDGFRB ABO PODXL HAS1 ZNF827 UMPS ERG ALDH1A2 CDAN1 ATP13A3 FBN2 ZNF219 NFATC1 DYSF POLR1F PSRC1 SREBF1 CCDC34 NOTCH4 LDLR TNS2 BCAR1 RNF213 PCSK6 AFAP1 HEATR1 SIRAL2 CYP2C18 ASXL2 TRIOBP CHD4 RNF144A NFATC4 SLC39A8 PDGFA TECTA NKX2-6 DDAH1 CUBN ACTR2 LPA TPPP COBL SAXO1 SVIL ST3GAL6 KLF2 CMKLR1 HMGA2 ADRB1 PCSK9 PALMD LIF ETV1 STRN CDKN1A SDK2 PABIR1 CAPN2 COMP HNF1A TBX4 RGS14 COL4A2 ANAPC7 VMA12 MTMR11 SMAD9 ANGPTL4 HEY2 BRI3BP PDGFD CD164L2 KYAT3 LPL SOX6 PALLD FLNB ARHGAP24 BARX1 POGLUT3 CNTN2 PRMT5 NOL4L FIBCD1

Column: 41588_2025_2417_MOESM4_ESM.xlsx-ST3-Unnamed_12
Genes (57): RBM38 CERT1 PLCE1 ODF2L KYAT3 SVIL ARHGEF40 KCNT2 LPL FADS2 STN1 RAD9A PRPF6 BNIP1 IRS1 CYP2U1 MTMR11 ZPR1 RGS14 DLG5 ANKH PALLD SORT1 C12orf43 TPPP RNF144A LYSMD4 QRFP MTAP KLF2 SDCCAG8 SDK2 SLC68A1 ARHGAP24 IL6R SRR TMEM121 ELMO1 ACTR2 HEATR6 SLC25A26 DST SMAD9 ATIC PHACTR1 MECOM RBL2 RAP1GAP2 MGRN1 FER ADTRP CAPN2 REEP3 HHEX AKAP13 SMDT1 KIF13A

Column: 41588_2025_2417_MOESM4_ESM.xlsx-ST3-Unnamed_13
Genes (24): VTN FNDC3B NFATC4 SDCCAG8 RASSF6 ABO PLEKHM2 JMJD1C CHD4 ALDH1A2 IL6R COL4A2 FGF23 PCSK9 SLC39A8 ROCK2 ADAMTS7 NOTCH4 CD164L2 CEP120 ASCC2 ADRB1 TNS1 HAS1

Column: 41588_2025_2417_MOESM4_ESM.xlsx-ST3-Unnamed_14
Genes (161): ALDH1A2 NF1 MAML2 DYSF EIF5AL1 SCAF1 TNFSF12 PLEKHM2 NFATC1 CUBN JAG1 CDKN1A COL4A2 RPS23 MAD2L1 SLC6A15 IL6R APCS MTMR11 PDGFRB TPPP CACNA1C RNF213 DLC1 ZFPM2 DAAM1 CFAP95 TP53INP2 KLF2 ODF2L MEGF9 ZNF827 CREB5 ADAMTS5 GATA2 GPC6 LMO4 SREBF1 MYOCD LYZL1 KCNJ2 COMP LYSMD4 FAM107B DST ISL1 MARK3 FNDC3B RNF144A MFSD6 FER PLEC LPA ZFPM1 SDK2 RAP1GAP2 FBN2 FAM171B MYLK4 MRC2 TNS1 RPS6KA3 SIRAL2 CDK6 FGF23 TBX4 MAF ADTRP PLCE1 DAP ST3GAL6 PDGFRA TMEM100 BCAT1 HMGA2 MYC SEMA3C PRDM16 MAML3 ASXL2 LRP12 APOB ATG7 ACTR2 SMC2 OR8A1 FAT4 MTA3 TRIM59 FAM168A TTC32 WWTR1 HAS1 ATP2B1 FAM110B EBF1 S1PR2 LDLR ARHGAP24 NDP SYN3 EBF2 VCAN RASSF6 CMKLR1 UMPS SMAD9 PALLD MAP3K7CL ADRB1 UGT2B15 PHACTR1 CYP24A1 LPL PDE7B MECOM ELMO1 TMED2 GLIS1 CDH2 CEP83 AKAP13 SGCG SLC25A26 PCSK9 ANGPTL4 DLG5 DDAH1 HAO1 ANKH SLC39A8 PDGFD RBM38 ANLN MTAP PRRX1 NAV1 ERG LRRFIP2 SIPA1L1 GLI3 HHEX PDE3A TRIB1 AFAP1 CTAGE1 CCDC34 PTK2 PODXL SMAD3 COBL PCSK6 ARHGEF26 SPRY2 PHEX TMEM18 RGS14 HEATR1 NMBR ADAMTS7 PALMD

Column: 41588_2025_2417_MOESM4_ESM.xlsx-ST3-Unnamed_15
Genes (41): SIPA1L1 ZFPM1 GLI3 PODXL FES TP53INP2 PALMD HAS1 GPC6 MUC4 FAM107B HEATR1 CDH2 PRDM16 SVIL TRIOBP PRRX1 ISL1 ASCC2 AFAP1 MEGF9 PPTC7 FLNB ODF2L COMP TP53BP2 PSRC1 ELMO1 NAV1 PDGFD HMGCR ARHGEF40 PALLD HAUS4 ACAN CDK8 CEP83 ATP13A3 MARK3 LEF1 ERG

Column: 41588_2025_2417_MOESM4_ESM.xlsx-ST3-Unnamed_23
Genes (257): ACAN CDK8 SREBF1 JAG1 JMJD1C DAAM1 BCAT1 CCDC34 RGS14 ASCC2 EIF5AL1 PSRC1 ISL1 MAP3K7CL POGLUT3 POLR1F PRDM16 PLCE1 TBX20 CDKN1A S1PR2 CIMAP1A ABO ADRB1 SPRY2 DST SIRAL2 LPL CDH2 CEP120 ADAMTS7 FARP1 CFHR2 FAM110B NYAP2 ACTR2 COL4A2 LYPLAL1 TBX4 ALPL TNFSF12 DLST KYAT3 GPC6 DYSF MYOCD C11orf58 ZEB2 TMEM100 SLC39A8 TPPP SMC2 SLC6A15 SVIL LYZL1 TSEN15 NKX2-6 APOH HMGA2 ANKH TRIB1 MYC PODXL FLNB LTBP4 RNF144B HAS1 PPTC7 ARHGAP24 RPS6KA3 HEATR1 FN1 STRN FAM107B PCSK6 SHROOM3 RNF213 PDGFRB WWTR1 SORL1 ATG7 NDP PDE7B CTAGE1 PHACTR1 PRMT5 NAV1 MAML2 WARS2 CDK6 MTAP STAG1 CHST3 LYSMD4 TP53INP2 ODF2L SLC66A3 AFAP1 SEMA3C ZNF827 LRP12 LEF1 MYLK4 TMED2 CMKLR1 DLG5 RAP1GAP2 MFHAS1 MFSD6 CEP170 TMEM18 CACNA1C ANLN SOCS3 CREB5 ANGPTL4 SARM1 HAUS6 ARHGEF26 SIPA1L1 IL6R ELMO1 VCAN NFATC4 FADS1 ALDH1A2 FES NOL4L NKX2-5 MARK3 HEY2 TRIOBP PRRX1 DLC1 MAD2L1 SYN3 SCARB1 MECOM ENPP1 CUBN BAHCC1 CCDC188 PHEX IL6 GLI3 PDE3A PCSK9 LMO4 FER PALMD SGCB GLIS1 PTK2 AKAP13 CERS2 COMP CFAP95 ZFPM2 NF1 APCS MEGF9 HAO1 TNS1 HHEX SDK2 OR8A1 MRC2 MTA1 TTC32 DGKB ZPR1 NMBR FTO TRIM59 CHD4 WASF2 STN1 SLC35F1 PLEKHM2 FBN2 EBF2 PHF2 COLEC11 TNS2 ASXL2 MAML3 DAP KCNJ2 ERG FAT4 GCKR RNFT1 SMAD3 LDLR ABCG8 TP53BP2 COBL SLC25A26 PIP5K1B ADTRP LPA DDAH1 PLEC MTA3 ARID1B MUC4 HMGCR SGCG ABL1 SMAD9 ZNF512B MAF FAM171B ZNF219 LRMDA CDC27 FAM168A PDGFRA SCAF1 RASSF6 STARD9 PDGFD NOTCH4 ZFPM1 UGT2B15 UMPS FNDC3B PALLD RNF144A CYP24A1 CEP83 GATA2 HNF1A SPDYE17 LRRFIP2 ATP2B1 ST3GAL6 NFATC1 PPP1R3C ADAMTS5 KLF2 MYEOV BCAR1 ATP13A3 APOB ANKS3 RPS23 SORBS1 CNTN2 FGF23 BRCA1 CYP2D6 EBF1 SMG6 PDGFA SUFU RBM38

Column: 41588_2025_2417_MOESM4_ESM.xlsx-ST9-Unnamed_1
Genes (191): NANOS1 SVIL EGFL8 DAGLA HEATR1 SLC22A3 BLK GATD1 CFDP1 NEMP2 TWIST1 RELT ATP13A1 TBX15 SREBF1 CEP83 ECM1 SH3BP1 AKTIP RNASEH2C PPT2 NBPF3 ATP13A3 ADAMTS7 SLC39A1 FBN2 NFATC4 GCAT ACAN SLC68A1 DAP VMA12 ARHGEF26 MECOM LMAN2 FAM107B AARSD1 BMPR1A RNF5 KYAT3 ARHGAP24 PALMD WNT9B SOCS2 TMEM258 FADS3 CELSR2 H1-0 SLC35G5 GPC6 CCDC116 VPS29 PALLD MTAP NAV1 TOM1L2 CTSA SMAD9 SARM1 ISL1 PDE5A PRRT1 GPN3 HAS1 ITGAV HGH1 PODXL TMEM170A PNLDC1 HAUS4 STEAP1B SDCCAG8 ERG FRRS1 ERI1 RP1L1 GLI3 LTBP2 CTSS PDE3A MEOX1 VAT1 PSRC1 NBR1 GRB10 MYRF TIMP3 ADAMTSL4 WBP2NL TP53BP2 SPRY2 TSGA10IP NEURL2 AFAP1 MTMR11 THAP9 PRDM16 SNAP23 ATP2A2 TTBK2 MARK3 KANK2 MFHAS1 CLCA2 POLDIP2 ELMO1 RNF215 TMEM106A MEGF9 DCBLD2 TRPV4 TRIM8 CDK8 ZFPM1 NOTCH4 ZNF827 NKX2-5 HLA-DRB5 FES LRRK2 GOLGA3 PBX2 CTSB SMIM38 MRC2 MRPS21 ACTR2 AGPAT1 TEDC1 FLNB FBXW2 COMP ASCC2 PSMD13 SLC22A2 HLA-DQB2 FER FADS2 MUC4 IKZF2 RPRD2 TPCN2 SIPA1L1 CLDN23 SDK2 LNX1 PLPPR4 CRIP1 MAP1LC3A RAD9B RAD9A CDH2 RGS14 PDGFD CCND1 GLS LEF1 ERBB4 PPP1R3B FERRY3 HLA-DRB1 LTO1 TP53INP2 RNF144A VIM SEMA6C SLTM ALDH2 FARP2 BCAR1 PRRX1 RND2 CEP170 IL6R HAUS8 HSD3B2 CHST3 RPS6KL1 ALDH1A2 PAWR TRIOBP HMGCR FAM53B FILIP1 CGN NCOA6 ARHGEF40 ODF2L DNAJB12 HSPA1A HLA-DQB1

Column: 41588_2025_2417_MOESM4_ESM.xlsx-ST10-Unnamed_3
Genes (100): CYP2D6 MYEOV CRIP1 CIMAP1A CHST3 UQCR10 ROCK2 RNF213 EML4 NFATC4 RP1L1 STN1 UBR1 VTN PRSS55 CPT1A ASCC2 SDCCAG8 APOB TP53BP2 ANGPTL4 ABO SIRAL2 NBR1 HEATR1 ARHGEF17 SMG6 SMARCA4 ALDH1A2 MTAP ZFPM1 PDGFRA PLEKHM2 EPS8L2 SH2B3 PRSS51 IL6R FKBPL PLG CMKLR1 CHD4 STARD9 BRCA1 MINDY1 ABCG5 TM6SF2 FGF23 TNXB RAP1GAP2 DPY19L1 TSBP1 SLC39A8 LPL CDAN1 CD164L2 LDLR TPCN2 COL4A2 TSEN15 HLA-DQB1 TCHP TTBK2 APOH NOTCH4 TRIOBP RBL2 SLC22A1 ADAMTS7 HNF1A PCSK9 STEAP1B ALPL CCDC34 CERS2 GCAT TCF20 CYP2D7 CCDC157 TNS1 LTBP4 ADRB1 CRTC1 LPA TMEM116 ARHGEF26 RASSF6 JMJD1C MYO15A ADAMTS5 B3GALT9 CEP83 CEP120 MUC4 ABCG8 CLCA2 HAS1 EGFL8 NCOA7 FNDC3B CLDN23

Column: 41588_2025_2417_MOESM4_ESM.xlsx-ST12-Unnamed_5
Genes (35): HAS1 SIPA1L1 PDE5A NCOA6 PALLD LEF1 PLPPR4 HEATR1 AFAP1 GPC6 ERBB4 GLI3 SARM1 ISL1 SVIL PDGFD GPN3 WNT9B TWIST1 CDK8 MARK3 HMGCR TP53INP2 TP53BP2 TRIM8 TRIOBP ITGAV FES PAWR RAD9A PRDM16 LMAN2 PSRC1 HAUS4 FLNB

Column: 41588_2025_2417_MOESM4_ESM.xlsx-ST13-Unnamed_5
Genes (200): DDAH1 FAM107B ANGPTL4 PCSK6 ABCG8 PPP1R3C FER MYLK4 MFHAS1 PDGFA TNS1 SCARB1 SGCG PLEKHM2 PRDM16 LRP12 PHACTR1 SHROOM3 AKAP13 TNFSF12 TBX4 SPDYE17 BCAR1 PDE3A CDC27 SLC66A3 LEF1 CREB5 TP53INP2 DAAM1 DLST PRRX1 APOH HMGCR GLI3 TPPP SMG6 RAP1GAP2 RNFT1 LYZL1 SDK2 SARM1 ZNF219 STRN FBN2 ANKS3 ASXL2 PSRC1 LPA JMJD1C POLR1F EBF1 SUFU ACTR2 SLC6A15 DLG5 NMBR NYAP2 CMKLR1 MTA1 LRRFIP2 MYC TMED2 MAF FADS1 GLIS1 C11orf58 POGLUT3 SOCS3 UMPS PTK2 NOTCH4 HEATR1 MECOM FAM168A CEP170 SMAD3 TBX20 COLEC11 S1PR2 ZFPM1 IL6 PRMT5 FTO HMGA2 CNTN2 TRIM59 ZPR1 UGT2B15 SLC35F1 ABL1 CCDC188 TRIB1 NFATC4 PDGFRA FN1 CDK6 LDLR GCKR HEY2 LTBP4 GPC6 TMEM18 SPRY2 PLEKHM3 CIMAP1A RGS14 NAV1 TSEN15 CCDC34 SLC25A26 CFHR2 ZEB2 CERS2 PIP5K1B KYAT3 EBF2 RBM38 HNF1A STAG1 MARK3 ADAMTS5 CHD4 MTAP DAP ADAMTS7 COL4A2 HHEX RPS23 NFATC1 SMC2 ZFPM2 FLNB SCAF1 PHF2 ERG SIRAL2 MFSD6 APOB ADTRP CHST3 DGKB ARHGAP24 HAS1 BRCA1 CEP120 KLF2 GATA2 PALMD CYP24A1 MRC2 TTC32 ISL1 ATG7 CTAGE1 CYP2D6 PDGFD PODXL MAP3K7CL CACNA1C ABO HAUS6 RNF144A NOL4L WASF2 ATP2B1 FNDC3B SREBF1 CDK8 CDH2 ADRB1 AFAP1 NKX2-6 ATP13A3 ACAN CDKN1A LYPLAL1 WARS2 LMO4 JAG1 TNS2 PPTC7 SLC39A8 SMAD9 CEP83 IL6R PCSK9 TRIOBP ANKH ASCC2 STARD9 BAHCC1 FES SIPA1L1 SORL1 PALLD SGCB LPL ST3GAL6 SVIL
